Paper: PMC13445316
Source: Rummagene, which extracts columns of genes from supplementary tables. Genes are given as human symbols even where the study used another organism, and not in the table's order.

Column: ADVS-9999-e76960-s003.xlsx-Sheet1-Unnamed_3; ADVS-13-e76960-s010.xlsx-Sheet1-Unnamed_3
Genes (10): IL15 C3 C2 KITLG C4A C7 FGF7 C5 C6 VEGFA

Column: ADVS-9999-e76960-s003.xlsx-Sheet1-Unnamed_6; ADVS-13-e76960-s010.xlsx-Sheet1-Unnamed_6
Genes (10): F2 BDNF F3 IL4 F5 F8 ATP5PF F7 CCL8 TNFSF14

Column: ADVS-9999-e76960-s003.xlsx-Sheet1-Unnamed_7; ADVS-13-e76960-s010.xlsx-Sheet1-Unnamed_7
Genes (11): CXCL13 PRB3 MSH5 CLIC1 CCL13 GPANK1 C6orf47 CXCL5 IL5 BAG6 CCL7

Column: ADVS-9999-e76960-s008.xlsx-mIHC-Unnamed_2; ADVS-13-e76960-s015.xlsx-mIHC-Unnamed_2
Genes (8): CD68 CD163 CD14 CD274 KDR CEACAM8 AGBL3 CD8A
